Paper: PMC11399395
Source: Rummagene, which extracts columns of genes from supplementary tables. Genes are given as human symbols even where the study used another organism, and not in the table's order.

Column: 42003_2024_6794_MOESM7_ESM.xlsx-Supplementary_Data_5-Unnamed_3; 42003_2024_6794_MOESM14_ESM.xlsx-Figure_2-Fig_2c
Genes (233): ACACA, ACIN1, ACTG1, ACTR2, ACTR3, ADAR, ARGLU1, ARPC1B, ARPC3, ATP5F1A, ATP5PO, BARX1, BLM, BUD23, C11orf98, CAPZA1, CAPZB, CASP14, CBX3, CCAR2, CDC20, CEBPA, CHAF1A, CHAF1B, CHTF8, CHTOP, CIRBP, CORO1C, COX6C, CTSG, CUX1, DBT, DDX17, DDX54, DECR1, DLAT, DSC1, DSG1, ELAVL1, ENO1, EPRS1, FAM120A, FAU, FBH1, FBL, FUBP3, FYTTD1, G3BP1, G3BP2, GAPDH, GATAD2A, GNL3, GRN, GSN, H1-5, H4C1, HADHB, HLTF, HMBOX1, HMCES, HMGB2, HNRNPA0, HNRNPA1, HNRNPA2B1, HNRNPA3, HNRNPAB, HNRNPC, HNRNPD, HNRNPF, HNRNPH1, HNRNPK, HNRNPL, HNRNPM, HNRNPU, HSPA5, HSPA8, HSPA9, HSPB1, HSPD1, IDH2, IGF2BP2, ILF2, ILF3, IQGAP1, KCNAB2, KHDRBS1, KRT1, LBR, LGALS9, LIG3, LMNA, LMNB1, LMNB2, LRPPRC, MATR3, MCCC1, MCCC2, MCM7, MEIOB, MPG, MPRIP, MTA2, MYH9, MYL6, MYO18A, NCOA5, NONO, NOP14, NOP16, NPM1, NUCLEOLIN, NUP214, PABPC1, PABPC4, PARP1, PC, PCCA, PCCB, PDHX, PNKP, PNN, PRDX1, PRKDC, PTBP1, PURA, PURB, RAN, RBM14, RBM25, RBM3, RBM39, RBMS1, RBMX, RMI1, RMI2, RP9, RPA1, RPA2, RPA3, RPL10A, RPL13, RPL14, RPL15, RPL18, RPL18A, RPL19, RPL21, RPL22, RPL23A, RPL24, RPL27A, RPL28, RPL29, RPL3, RPL31, RPL32, RPL34, RPL35, RPL36, RPL36AL, RPL37A, RPL38, RPL4, RPL6, RPL7, RPL7A, RPL8, RPS11, RPS13, RPS14, RPS15, RPS15A, RPS16, RPS17, RPS18, RPS19, RPS2, RPS20, RPS23, RPS24, RPS25, RPS29, RPS3, RPS3A, RPS5, RPS6, RPS7, RPS8, RRS1, RTCB, RUNX1, RUVBL2, SAFB, SAFB2, SATB1, SATB2, SF3A1, SF3B1, SFPQ, SMARCA5, SMARCE1, SMCHD1, SRSF3, SRSF7, SSBP1, SUB1, SURF6, SYNCRIP, TCOF1, TCP1, TFAM, TGM3, THRAP3, TMOD3, TMPO, TOP1, TOP2A, TOP3A, TPM1, TPM3, TPM4, TRPS1, UBA52, UBL5, UBTF, UPF1, VIM, XRCC1, XRCC5, XRCC6, YBX1, ZCCHC8, ZNF516

Column: 42003_2024_6794_MOESM11_ESM.xlsx-Supplementary_Data_9-Unnamed_12
Genes (590): AAK1, ABCA6, ABCB8, ABR, ACTMAP, ACTR1A, ADAM19, ADGRF4, AFAP1, AGTPBP1, AGTRAP, AHSA1, AK3, ALKBH7, ALOX12B, ANKFY1, ANKRD55, ANPEP, ANXA4, APBA2, APBB1IP, APLP2, AQP9, ARFGAP2, ARHGAP1, ARHGAP18, ARHGAP39, ARL16, ARL17A, ARSA, ASB17, ATF5, ATM, ATP5F1B, AXIN1, B3GNT2, B3GNT3, B3GNT7, B9D2, BANF1, BCKDHB, BCL2L14, BCL9, BICD2, BICRA, BLM, BRPF3, BTBD3, BTF3L4, C10orf67, C18orf32, C19orf33, C1orf21, C22orf15, C6orf118, CACNG1, CALHM6, CANX, CARD19, CASR, CAST, CBX3, CCDC14, CCDC159, CCDC88C, CCDC9, CCIN, CCL20, CCL25, CCL3, CCNA1, CCND3, CCNI, CCPG1, CD300E, CD300LB, CD38, CDA, CDC42EP5, CDCA2, CDKN2D, CEACAM3, CELA1, CELF2, CENPA, CEP43, CFD, CHD1, CHSY1, CIC, CIITA, CIROZ, CLCN4, CLDN10, CLEC11A, CLEC4M, CLIP1, CMTM3, CNPY1, COG8, COPS8, CPEB2, CPQ, CR1L, CRABP1, CRHR2, CRISPLD2, CSF2, CSK, CTSD, CUL2, CUL3, CUX1, CXCR3, CXXC5, CYP27C1, CYTH2, DARS1, DBN1, DCAKD, DDX5, DEAF1, DERL3, DHRS11, DIPK2A, DNAJC5B, DOCK10, DOCK9, DOT1L, DRC10, DSE, DTNB, DUSP3, DUSP7, DYNC1I1, E2F7, E2F8, EFEMP1, EFR3B, EGLN2, EGR3, EHBP1, EHF, ELL, EMID1, EMP3, ENSA, ENTPD7, EPM2A, EPS8L3, ERCC1, ERCC6L2, ESYT1, ESYT2, ETFB, ETV5, EVI5L, EXD1, F2RL3, FAM120AOS, FAM133B, FAM185A, FAM90A1, FBLN1, FBN1, FBXL12, FBXO31, FBXO46, FBXO47, FBXO7, FCER1G, FGL2, FIS1, FLYWCH2, FOXO3, FPR3, FRMD4B, FTH1, FTL, GABRR2, GALM, GAS7, GCLC, GFI1, GIPR, GNAI2, GNAQ, GNLY, GOLGB1, GPR143, GPR155, GPR18, GPR6, GPT2, GRAMD2B, GREB1, GREB1L, GRPEL1, GRTP1, GSDMD, GSE1, GSK3A, GSK3B, GTF2A1, GTF2IRD1, GYPA, GYPC, H3Y1, H4C15, HAAO, HAS1, HAS2, HDGFL2, HENMT1, HEXB, HIPK1, HIVEP3, HMGB1, HNRNPL, HRH1, HSPA6, HVCN1, IFNGR1, IFNLR1, IKZF1, IL17RA, IL1RAP, INCENP, ING1, INSYN2B, IPPK, IRF1, IRF3, ISL2, ITCH, ITPKB, ITSN1, KANK1, KAT6B, KATNB1, KCMF1, KCNA2, KCNC3, KCNJ2, KCNK13, KCNU1, KDM4C, KDM8, KIAA0825, KIAA1217, KLF13, KLHL26, KNL1, KPNA1, KYAT3, LARP4B, LCP2, LDLRAD4, LGALS3, LHX2, LILRA4, LPXN, LRIG3, LRMDA, LRRC32, LRRC3B, LRRC71, LRRN1, LSM8, LTBP4, LYN, MAF1, MAFA, MAGEF1, MAP3K14, MAP3K20, MAP3K8, MAPK1, MATCAP2, MBOAT7, MCFD2, MEF2D, MEGF10, METRNL, METTL16, MFSD2A, MGARP, MID1IP1, MIMS2, MIS18A, MORN3, MOSPD3, MS4A13, MSANTD1, MSH3, MTHFD2, MTRES1, MTRR, MTX1, MUSK, MXD1, MXD4, MYH9, MYL11, NACC2, NDFIP1, NDRG1, NDST4, NDUFA11, NDUFA2, NDUFV3, NEIL1, NEK6, NF2, NFATC2IP, NFE2L2, NIBAN3, NIPAL3, NLK, NOLC1, NR5A2, NRDE2, NSUN7, NT5DC3, NTRK1, NUBP1, NUCB2, NUDT3, NUDT7, NUFIP2, OAF, OCSTAMP, OPA3, OR5A2, OS9, OSBP, OSBPL5, OXSR1, P2RY2, P3H1, PABPN1, PACRG, PARL, PARVG, PCBP2, PCF11, PCM1, PCMT1, PCOLCE2, PCSK6, PDE4B, PDE4D, PDE8B, PDGFC, PDLIM7, PECAM1, PEG10, PEMT, PEX11G, PEX14, PFDN1, PGCKA1, PGP, PHF14, PIGU, PILRA, PIP4P1, PJA2, PLAC8, PLAUR, PLBD1, PLD1, PLEC, PLEKHH3, PLXNA1, POLR1A, POLR2H, POLR3GL, PPARD, PPARG, PPCDC, PPM1B, PPP1R27, PPP6R3, PRAG1, PRAM1, PREX1, PRF1, PRKCD, PRKCE, PRSS8, PSMA3, PSMD8, PTGER4, PTH2, PTPRJ, QPCTL, R3HDM1, RAB31, RAB43, RAB5IF, RAB6A, RAB7B, RAD52, RAD54L, RALB, RALBP1, RALY, RAP1GAP, RASA3, RASSF5, RBM15, RBM26, RBM47, RBSN, RCOR1, REEP5, RELB, REXO1, RFX2, RGS9, RIN1, RIN3, RNASE2, RNF138, RNF19B, RNF217, RNF44, RNF5, ROR2, ROS1, RPL13A, RPL18A, RPL23, RPS16, RPS6KA2, RPS6KA5, RRAS, RSPH1, RSRC2, RSU1, RTL3, RUMY3, S1PR5, SAMHD1, SASH1, SBSPON, SCAF1, SCPEP1, SCT, SDC3, SEC31A, SEH1L, SEL1L3, SERTAD2, SGSH, SH3BGRL, SH3BGRL2, SHBG, SHF, SHISA7, SIK3, SIN3A, SIPA1L3, SKI, SKP2, SLC14A2, SLC15A1, SLC1A4, SLC2A1, SLC6A11, SLC9A1, SLCO4A1, SLIT2, SLTM, SMAD2, SMAD3, SMC3, SMG9, SMIM3, SNAPC2, SNAPC3, SNX30, SP2, SPATA12, SPATA6, SPEF2, SPIDR, SPOP, SPRED2, SPSB1, SPTLC2, SRD5A1, SRGAP2, SRGN, SRSF10, SSH2, SSR3, ST3GAL2, STARD3NL, STK11, STK11IP, STK17A, STK17B, STXBP1, SUDS3, SUGP2, SYF2, SYK, SYNCRIP, SYNPO2, TACC1, TAGLN2, TANGO6, TARBP2, TBC1D14, TCN2, TCP1, TFDP1, TG, TGFBI, TGFBR1, TGM2, TGM3, THAP8, THAP9, THBS2, THYN1, TIMP4, TK1, TLN1, TLN2, TM9SF3, TMED1, TMED5, TMEM121B, TMEM14A, TMEM163, TMEM170A, TMEM245, TMEM39B, TMEM50A, TMEM52, TMSB4X, TNFAIP8, TNRC18, TOMM40, TP73, TPCN1, TPCN2, TRAPPC3, TRIB3, TRIM35, TRPV4, TTC28, TTC33, TUG1, UBALD2, UBE2D2, UBE2E1, UBP1, UGT3A2, UHRF2, ULK2, USP2, UTP11, VAV1, VMAC, VPS35, WARS1, WBP1, WDR49, WDR55, WIPI1, XAF1, YBX1, YPEL5, YTHDC2, YWHAQ, ZBTB20, ZFAND3, ZNF141, ZNF143, ZNF318, ZNF366, ZNF443, ZNF564, ZRANB1, ZSCAN5A, ZSWIM4

Column: 42003_2024_6794_MOESM11_ESM.xlsx-Supplementary_Data_9-Unnamed_13
Genes (593): AAK1, ABCA6, ABCB8, ABR, ACTMAP, ACTR1A, ADAM19, ADGRF4, AFAP1, AGTPBP1, AGTRAP, AHSA1, AK3, ALKBH7, ALOX12B, ANKFY1, ANKRD55, ANPEP, ANXA4, APBA2, APBB1IP, APLP2, AQP9, ARFGAP2, ARHGAP1, ARHGAP18, ARHGAP39, ARL16, ARL17A, ARSA, ASB17, ATF5, ATM, ATP5F1B, AXIN1, B3GNT2, B3GNT3, B3GNT7, B9D2, BANF1, BCKDHB, BCL2L14, BCL9, BICD2, BICRA, BLM, BRPF3, BTBD3, BTF3L4, C10orf67, C18orf32, C19orf33, C1orf21, C22orf15, C6orf118, CACNG1, CALHM6, CANX, CARD19, CASR, CAST, CBX3, CCDC14, CCDC159, CCDC88C, CCDC9, CCIN, CCL20, CCL25, CCL3, CCL3L1, CCNA1, CCND3, CCNI, CCPG1, CD300E, CD300LB, CD38, CDA, CDC42EP5, CDCA2, CDKN2D, CEACAM3, CELA1, CELF2, CENPA, CEP43, CFD, CHD1, CHSY1, CIC, CIITA, CIROZ, CLCN4, CLDN10, CLEC11A, CLEC4M, CLIP1, CMTM3, CNPY1, COG8, COPS8, CPEB2, CPQ, CR1L, CRABP1, CRHR2, CRISPLD2, CSF2, CSK, CTSD, CUL2, CUL3, CUX1, CXCR3, CXXC5, CYP27C1, CYTH2, DARS1, DBN1, DCAKD, DDX5, DEAF1, DERL3, DHRS11, DIPK2A, DNAJC5B, DOCK10, DOCK9, DOT1L, DRC10, DSE, DTNB, DUSP3, DUSP7, DYNC1I1, E2F7, E2F8, EFEMP1, EFR3B, EGLN2, EGR3, EHBP1, EHF, ELL, EMID1, EMP3, ENSA, ENTPD7, EPM2A, EPS8L3, ERCC1, ERCC6L2, ESYT1, ESYT2, ETFB, ETV5, EVI5L, EXD1, F2RL3, FAM120AOS, FAM133B, FAM185A, FAM90A1, FBLN1, FBN1, FBXL12, FBXO31, FBXO46, FBXO47, FBXO7, FCER1G, FGL2, FIS1, FLYWCH2, FOXO3, FPR3, FRMD4B, FTH1, FTL, GABRR2, GALM, GAS7, GCLC, GFI1, GIPR, GNAI2, GNAQ, GNLY, GOLGB1, GPR143, GPR155, GPR18, GPR6, GPT2, GRAMD2B, GREB1, GREB1L, GRPEL1, GRTP1, GSDMD, GSE1, GSK3A, GSK3B, GTF2A1, GTF2IRD1, GYPA, GYPC, H3Y1, H4C15, HAAO, HAS1, HAS2, HDGFL2, HENMT1, HEXB, HIPK1, HIVEP3, HMGB1, HNRNPL, HRH1, HSPA6, HVCN1, IFNGR1, IFNLR1, IKZF1, IL17RA, IL1RAP, INCENP, ING1, INSYN2B, IPPK, IRF1, IRF3, ISL2, ITCH, ITPKB, ITSN1, KANK1, KAT6B, KATNB1, KCMF1, KCNA2, KCNC3, KCNJ2, KCNK13, KCNU1, KDM4C, KDM8, KIAA0825, KIAA1217, KLF13, KLHL26, KNL1, KPNA1, KYAT3, LARP4B, LCP2, LDLRAD4, LGALS3, LHX2, LILRA4, LPXN, LRIG3, LRMDA, LRRC32, LRRC3B, LRRC71, LRRN1, LSM8, LTBP4, LYN, MAF1, MAFA, MAGEF1, MAP3K14, MAP3K20, MAP3K8, MAPK1, MATCAP2, MBOAT7, MCFD2, MEF2D, MEGF10, METRNL, METTL16, MFSD2A, MGARP, MID1IP1, MIMS2, MIS18A, MORN3, MOSPD3, MS4A13, MSANTD1, MSH3, MTHFD2, MTRES1, MTRR, MTX1, MUSK, MXD1, MXD4, MYH16, MYH9, MYL11, NACC2, NDFIP1, NDRG1, NDST4, NDUFA11, NDUFA2, NDUFV3, NEIL1, NEK6, NF2, NFATC2IP, NFE2L2, NIBAN3, NIPAL3, NLK, NOLC1, NR5A2, NRDE2, NSUN7, NT5DC3, NTRK1, NUBP1, NUCB2, NUDT3, NUDT7, NUFIP2, OAF, OCSTAMP, OPA3, OR5A2, OS9, OSBP, OSBPL5, OXSR1, P2RY2, P3H1, PABPN1, PACRG, PARL, PARVG, PCBP2, PCF11, PCM1, PCMT1, PCOLCE2, PCSK6, PDE4B, PDE4D, PDE8B, PDGFC, PDLIM7, PECAM1, PEG10, PEMT, PEX11G, PEX14, PFDN1, PGCKA1, PGP, PHF14, PIGU, PILRA, PIP4P1, PJA2, PLAC8, PLAUR, PLBD1, PLD1, PLEC, PLEKHH3, PLXNA1, POLR1A, POLR2H, POLR3GL, PPARD, PPARG, PPCDC, PPM1B, PPP1R27, PPP6R3, PRAG1, PRAM1, PREX1, PRF1, PRKCD, PRKCE, PRSS8, PSMA3, PSMD8, PTGER4, PTH2, PTPRJ, QPCTL, R3HDM1, RAB31, RAB43, RAB5IF, RAB6A, RAB7B, RAD52, RAD54L, RALB, RALBP1, RALY, RAP1GAP, RASA3, RASSF5, RBM15, RBM26, RBM47, RBSN, RCOR1, REEP5, RELB, REXO1, RFX2, RGS9, RIN1, RIN3, RNASE2, RNF138, RNF19B, RNF217, RNF44, RNF5, ROR2, ROS1, RPL13A, RPL18A, RPL23, RPS16, RPS6KA2, RPS6KA5, RRAS, RSPH1, RSRC2, RSU1, RTL3, RUMY3, S1PR5, SAMHD1, SASH1, SBSPON, SCAF1, SCPEP1, SCT, SDC3, SEC31A, SEH1L, SEL1L3, SERTAD2, SGSH, SH3BGRL, SH3BGRL2, SHBG, SHF, SHISA7, SIK3, SIN3A, SIPA1L3, SKI, SKP2, SLC14A2, SLC15A1, SLC1A4, SLC2A1, SLC6A11, SLC9A1, SLCO4A1, SLIT2, SLTM, SMAD2, SMAD3, SMC3, SMG9, SMIM3, SNAPC2, SNAPC3, SNX30, SP2, SPATA12, SPATA6, SPEF2, SPIDR, SPOP, SPRED2, SPSB1, SPTLC2, SRD5A1, SRGAP2, SRGN, SRSF10, SSH2, SSR3, ST3GAL2, STARD3NL, STK11, STK11IP, STK17A, STK17B, STXBP1, SUDS3, SUGP2, SYF2, SYK, SYNCRIP, SYNPO2, TACC1, TAGLN2, TANGO6, TARBP2, TARP, TBC1D14, TCN2, TCP1, TFDP1, TG, TGFBI, TGFBR1, TGM2, TGM3, THAP8, THAP9, THBS2, THYN1, TIMP4, TK1, TLN1, TLN2, TM9SF3, TMED1, TMED5, TMEM121B, TMEM14A, TMEM163, TMEM170A, TMEM245, TMEM39B, TMEM50A, TMEM52, TMSB4X, TNFAIP8, TNRC18, TOMM40, TP73, TPCN1, TPCN2, TRAPPC3, TRIB3, TRIM35, TRPV4, TTC28, TTC33, TUG1, UBALD2, UBE2D2, UBE2E1, UBP1, UGT3A2, UHRF2, ULK2, USP2, UTP11, VAV1, VMAC, VPS35, WARS1, WBP1, WDR49, WDR55, WIPI1, XAF1, YBX1, YPEL5, YTHDC2, YWHAQ, ZBTB20, ZFAND3, ZNF141, ZNF143, ZNF318, ZNF366, ZNF443, ZNF564, ZRANB1, ZSCAN5A, ZSWIM4
